Paper: PMC7722316
Source: Rummagene, which extracts columns of genes from supplementary tables. Genes are given as human symbols even where the study used another organism, and not in the table's order.

Column: 13059_2020_2194_MOESM4_ESM.xlsx-Table_S3-List_of_data_accession_used_for_the_analysis
Caption: portal. The specific accession codes used for the analysis are listed in Additional file **4**  Additional file 4: Supplementary Table S3. List of data sources and accession numbers used for the analysis
Genes (674): ADNP, AEBP2, AFF1, AGO1, AGO2, AHR, ARHGAP35, ARID1B, ARID2, ARID3A, ARID4B, ARNT, ASH1L, ASH2L, ATF1, ATF2, ATF3, ATF4, ATF7, ATM, BACH1, BATF, BCL11A, BCL11B, BCL3, BCL6, BCL6B, BCLAF1, BCOR, BHLHE40, BMI1, BRCA1, BRD4, BRD9, CAVIN1, CBFA2T2, CBFA2T3, CBFB, CBLL2, CBX1, CBX2, CBX3, CBX5, CBX8, CC2D1A, CCAR2, CDC5L, CEBPA, CEBPB, CEBPG, CEBPZ, CHAMP1, CHD1, CHD2, CHD4, CHD7, CLOCK, COPS2, CREB1, CREB3, CREB3L1, CREBBP, CREM, CSDE1, CTBP1, CTBP2, CTCF, CTCFL, CUX1, DACH1, DDX20, DEAF1, DEK, DIDO1, DMAP1, DNMT1, DNMT3B, DPF2, DRAP1, E2F1, E2F4, E2F5, E2F6, E2F7, E2F8, E4F1, EBF1, EED, EGR1, EGR2, EHMT2, ELF1, ELF3, ELF4, ELK1, EMSY, EP300, EP400, ERF, ESRRA, ETS1, ETS2, ETV1, ETV4, ETV5, ETV6, EWSR1, EZH2, FEZF1, FIP1L1, FOS, FOSL1, FOSL2, FOXA1, FOXA2, FOXA3, FOXJ2, FOXK2, FOXM1, FOXP1, FOXP2, FUS, GABPA, GABPB1, GATA1, GATA2, GATA3, GATA4, GATAD1, GATAD2A, GATAD2B, GFI1B, GLI2, GLI4, GLIS1, GLIS2, GMEB1, GMEB2, GTF2A2, GTF2B, GTF2E2, GTF2F1, HBP1, HCFC1, HDAC1, HDAC2, HDAC3, HDAC6, HDAC8, HDGF, HES1, HHEX, HIC1, HINFP, HLF, HLTF, HMBOX1, HMG20A, HMG20B, HNF1A, HNF4A, HNF4G, HNRNPH1, HNRNPK, HNRNPL, HNRNPLL, HNRNPUL1, HOMEZ, HSF1, ID3, IKZF1, IKZF2, IKZF3, IKZF5, ILF3, ILK, INSM2, IRF1, IRF2, IRF3, IRF4, IRF5, IRF9, JUN, JUNB, JUND, KAT2A, KAT2B, KAT7, KAT8, KDM1A, KDM3A, KDM4A, KDM4B, KDM5A, KDM5B, KDM6A, KHSRP, KLF1, KLF10, KLF11, KLF13, KLF14, KLF16, KLF17, KLF4, KLF5, KLF6, KLF7, KLF8, KLF9, KMT2B, L3MBTL2, LARP7, LCORL, LEF1, MAFF, MAFG, MAFK, MAX, MAZ, MBD1, MBD2, MCM2, MCM3, MCM5, MCM7, MEF2A, MEF2B, MEF2C, MEF2D, MEIS2, MGA, MIER1, MIER2, MIER3, MITF, MIXL1, MLLT1, MLX, MNT, MTA1, MTA2, MTA3, MXD3, MXD4, MXI1, MYB, MYBL2, MYC, MYNN, MYRF, MZF1, NANOG, NBN, NCOA1, NCOA2, NCOA3, NCOA4, NCOA6, NCOR1, NEUROD1, NFATC1, NFATC3, NFE2, NFE2L1, NFE2L2, NFIA, NFIB, NFIC, NFIL3, NFKBIZ, NFRKB, NFXL1, NFYA, NFYB, NFYC, NKRF, NONO, NR0B1, NR2C1, NR2C2, NR2F1, NR2F2, NR2F6, NR3C1, NR4A1, NRF1, NSD2, NUFIP1, OSR2, OVOL3, PAF1, PATZ1, PAX5, PAX8, PBX2, PBX3, PCBP1, PCBP2, PHB2, PHF20, PHF21A, PHF5A, PHF8, PKNOX1, PLRG1, PML, POLR2A, POLR2B, POLR2G, POLR2H, POU2F2, POU5F1, PPARG, PPP1R10, PRDM1, PRDM10, PRDM12, PRDM2, PRDM4, PRDM6, PRPF4, PTBP1, PTTG1, PYGO2, RAD21, RAD51, RARA, RB1, RBAK, RBBP5, RBFOX2, RBM14, RBM15, RBM17, RBM22, RBM25, RBM34, RBM39, RBPJ, RCOR1, RCOR2, RELA, RELB, REPIN1, RERE, REST, RFX1, RFX3, RFX5, RFXANK, RLF, RNF2, RUNX1, RUNX3, RXRA, RXRB, SAFB, SAFB2, SALL1, SALL2, SAP130, SAP30, SCRT1, SCRT2, SETDB1, SFPQ, SIN3A, SIN3B, SIRT6, SIX4, SIX5, SKI, SKIL, SLC30A9, SMAD1, SMAD2, SMAD4, SMAD5, SMARCA4, SMARCA5, SMARCB1, SMARCC2, SMARCE1, SMC3, SNIP1, SNRNP70, SOX13, SOX5, SOX6, SP1, SP2, SP3, SP5, SP7, SPI1, SREBF1, SREBF2, SRF, SRSF1, SRSF3, SRSF4, SRSF7, SRSF9, SSRP1, STAT1, STAT3, STAT5A, SUPT20H, SUPT5H, SUZ12, SYNCRIP, TAF1, TAF15, TAF7, TAF9B, TAL1, TARDBP, TBL1XR1, TBP, TBX21, TBX3, TCF12, TCF7, TCF7L2, TEAD1, TEAD2, TEAD3, TEAD4, TFAP4, TFDP1, TFE3, TGIF2, THAP1, THAP11, THRA, THRAP3, THRB, TOE1, TRIM22, TRIM24, TRIM25, TRIM28, TRIP13, TSC22D4, TSHZ1, U2AF1, U2AF2, UBTF, USF1, USF2, VEZF1, WRNIP1, WT1, XRCC3, XRCC5, YBX1, YBX3, YY1, YY2, ZBED1, ZBED5, ZBTB1, ZBTB10, ZBTB11, ZBTB12, ZBTB17, ZBTB2, ZBTB20, ZBTB21, ZBTB25, ZBTB26, ZBTB33, ZBTB40, ZBTB44, ZBTB48, ZBTB49, ZBTB5, ZBTB6, ZBTB7A, ZBTB7B, ZBTB8A, ZC3H11A, ZC3H8, ZEB1, ZEB2, ZFHX2, ZFP1, ZFP3, ZFP36, ZFP37, ZFP41, ZFP64, ZFP69B, ZFP91, ZFX, ZGPAT, ZHX1, ZHX2, ZIC2, ZIK1, ZKSCAN1, ZKSCAN8, ZMIZ1, ZMYM3, ZNF10, ZNF101, ZNF112, ZNF114, ZNF121, ZNF132, ZNF133, ZNF138, ZNF140, ZNF143, ZNF146, ZNF148, ZNF155, ZNF157, ZNF16, ZNF169, ZNF174, ZNF175, ZNF18, ZNF184, ZNF189, ZNF19, ZNF195, ZNF197, ZNF2, ZNF202, ZNF205, ZNF207, ZNF211, ZNF213, ZNF214, ZNF217, ZNF221, ZNF223, ZNF23, ZNF239, ZNF24, ZNF248, ZNF26, ZNF263, ZNF266, ZNF274, ZNF280A, ZNF280C, ZNF280D, ZNF282, ZNF292, ZNF3, ZNF300, ZNF302, ZNF311, ZNF316, ZNF318, ZNF324, ZNF331, ZNF335, ZNF34, ZNF341, ZNF350, ZNF354B, ZNF354C, ZNF362, ZNF366, ZNF37A, ZNF384, ZNF391, ZNF394, ZNF395, ZNF398, ZNF404, ZNF407, ZNF416, ZNF423, ZNF426, ZNF433, ZNF444, ZNF449, ZNF473, ZNF48, ZNF488, ZNF491, ZNF493, ZNF501, ZNF507, ZNF510, ZNF511, ZNF512, ZNF512B, ZNF513, ZNF514, ZNF518A, ZNF521, ZNF524, ZNF529, ZNF530, ZNF544, ZNF547, ZNF548, ZNF549, ZNF555, ZNF558, ZNF560, ZNF561, ZNF571, ZNF574, ZNF577, ZNF579, ZNF580, ZNF584, ZNF585B, ZNF589, ZNF592, ZNF596, ZNF600, ZNF610, ZNF614, ZNF621, ZNF622, ZNF623, ZNF624, ZNF629, ZNF639, ZNF644, ZNF652, ZNF654, ZNF658, ZNF660, ZNF662, ZNF664, ZNF670, ZNF677, ZNF680, ZNF687, ZNF692, ZNF697, ZNF7, ZNF701, ZNF704, ZNF707, ZNF740, ZNF747, ZNF76, ZNF766, ZNF768, ZNF770, ZNF776, ZNF777, ZNF785, ZNF791, ZNF792, ZNF8, ZNF83, ZNF830, ZNF837, ZNF843, ZSCAN16, ZSCAN18, ZSCAN21, ZSCAN23, ZSCAN26, ZSCAN29, ZSCAN30, ZSCAN4, ZSCAN5A, ZSCAN5C, ZSCAN9, ZXDB, ZZZ3
